Gene lists read by software from the paper's tables and supplementary files (Rummagene). Names were converted to human gene symbols, whatever the organism studied; row order is not kept.

Genes (16): XPNPEP3 HTRA2 OSGEPL1 LACTB PARL USP15 USP30 IMMP1L YME1L1 MIP ATP23 IMMP2L CLPP AFG3L2 OMA1 PMPCB
Column: v1.xml-Table_1-Protease_Peptidase

Paper: PMC6402875
